Paper: PMC11002246
Source: Rummagene, which extracts columns of genes from supplementary tables. Genes are given as human symbols even where the study used another organism, and not in the table's order.

Column: main.nxml-Table_1-Unnamed_0
Genes (8): CCT3 CCT7 TCP1 CCT2 CCT4 CCT5 CCT8 CCT6A
